Paper: PMC12700541 (part 2 of 3)
Gene lists read by software from the paper's tables and supplementary files (Rummagene). Names were converted to human gene symbols, whatever the organism studied; row order is not kept.

Column: jci-135-188924-s267.xlsx-MKL-1-overlap
Genes (257): CELF2 CHD7 NFIX PGAP4 PEX5L WNT10A CEP250 RAB25 MSI2 TOM1L2 CDKAL1 PTPRG MAT2A TESC NEGR1 TBC1D24 FADS2 ERCC6 SOX4 MRC2 OTOF MEF2D GALK2 CDK2AP1 ID2 PCOLCE2 GFI1 SCARB2 RHBDD1 BCKDHB PKP2 SYN2 ACSF2 KCNMB2 PTK7 SIL1 CBR4 ZC3H7A CPEB4 COL9A2 CPE ABCA1 OSBPL3 CCER2 USH2A FGGY CREB3L2 GRM4 NAV2 GMPPA MREG CDK5RAP3 BCL11A PCP4 EFNA5 PRORP SUN2 VEZF1 HM13 RIPOR2 POU4F1 BAHCC1 ASTN2 CADM2 RALGAPA2 C14orf93 ZBTB38 ARHGAP18 ZNF385A IRF2BP2 STX1A SPTBN1 PER2 NUMA1 SEL1L3 EMP3 CNTN3 CFDP1 PHC2 PRR15L SYNM BEST3 CSRNP3 CEP41 EBF1 CSMD3 ESRRG PHF21A RASGEF1B LAMTOR1 ATPAF2 ZNF521 PBX1 MPHOSPH9 ADAD1 ID3 ARHGEF10L PTCH1 ELAPOR2 HGF NEURL1 C2CD5 STARD10 NRG3 E2F2 POU4F3 RANBP17 NFIA NANS CUEDC1 EPB41L4A HAND2 FGF12 FDXR ST3GAL1 GNAO1 NRXN1 COL25A1 DUSP22 CDKN2C CORO2A AMER2 RNF220 WDR25 MSC CDH22 NBEA BCL2 COQ8A PRDX2 LRTM2 PALLD CORO1C KAT6B NFIB TRIOBP MRPS27 LAMA4 SPTBN4 RBFOX1 RBM27 TENM3 CASZ1 PHF19 FAM184B RREB1 VRK2 COL8A1 LBR TPD52 DTNB PHLDB3 BCL2L1 NIM1K GAB2 CCDC6 KRT8 RAD23A MAP4K4 BMF EFNA3 AHDC1 SATB2 SPSB4 TCF4 ARHGEF7 SRGAP1 CBFA2T2 TMEM167A INSC LHX3 SETBP1 FCHSD2 EYA4 ENTPD5 HDAC9 ANK1 KIF19 DHRS12 POLR1A HS6ST1 MNX1 TTC23 RNF20 PLEKHA6 LRIG1 PRKCA EYS STK32A ATP1A1 PRKG2 HSPA8 RGL1 GNS MAP3K14 SEMA6A SATB1 KCNQ3 ROBO2 STK17B HECW2 BCL11B FLNB ABLIM2 TTC28 ATF7 TPM1 CACNA2D1 ELMO2 CRYBG3 DISC1 IRX2 SCHIP1 B4GALNT3 ASPH NAPA CYB561 KMT2E DYNC1I1 MFNG ACE SOX6 FBXL17 NELL1 ATP8B2 FAM174B VPS53 NF2 PFN1 SAXO6 TCF12 RUNX1T1 B3GALT5 MARCHF3 PTPRD VPS13D HOXA9 THRA SPDEF AGBL4 ALK KHDRBS1 DACT1 DACH1 MRAP2 TFAP2B ATF6 LONRF2 TRAPPC12 NKAIN2 DSCAM RAI1 TNIK MGP SHE MAP2 NUDT3

Column: jci-135-188924-s267.xlsx-MKL-1-callout; jci-135-188924-s267.xlsx-MKL-2-callout
Genes (9): CASZ1 ISL1 SOX2 SOX4 ID1 INSM1 ATOH1 ID3 POU4F3

Column: jci-135-188924-s267.xlsx-MKL-2-OVERLAP_GENES
Genes (456): KRT80 STXBP1 TSHZ2 TMEM120B SCN10A DAPK2 CDH13 FGGY PSMA6 GNAO1 PCOLCE2 SCG5 WNT10A ARHGEF7 ZNF423 TCF4 ELOB BMF GLT1D1 ASAP1 MREG CDC25B TFAP2B SLC38A10 RNF216 HHAT IQCH LMNA CPA4 KCNMB2 NUAK2 HDAC9 SETBP1 CLSTN2 ENTPD5 EPB41L4A MECOM ANKEF1 TUFT1 KCNH2 NRXN1 BMPER HOOK2 MTCL2 IGFBP5 GALNT18 LPCAT1 KLHDC8A KLF13 C14orf132 B4GALNT3 CES5A HECW2 KCNJ6 CMKLR2 AK4 MYO1D FGF5 CHD3 TEAD1 DUSP22 PHLDB1 CASZ1 LAMA3 ANK1 ATP2B4 CLPB FOXN3 PGBD5 RASGEF1B HEPACAM2 PRKG2 SHB KLHL29 CRACR2A SOX4 WSCD2 CEP104 SRGAP1 CDH22 PTK7 INSYN1 CHST8 KCNB2 CACNB3 BLM PDE1C PAX6 MAML3 NRG1 ZC3H7A TRIM62 TRAPPC12 ERI3 ZNF518A TAFA1 SUSD6 VOPP1 VAC14 SLCO3A1 SIL1 PRAG1 FADS2 TFAP2A TRIT1 FGF12 ARHGEF10L GPM6A MED27 RIMS3 FAM178B DYNLT5 ARK2C ELFN2 KLF7 APBA1 DDX31 MRTFA SCARB2 MSI2 NEURL1 PPP2R2C CCDC33 TNRC18 ALPK3 CPEB4 NRCAM RPS19BP1 TNR FLI1 SLC9A1 KCNA6 ASXL3 PTCH1 CDH26 CAMK2A ATP8B2 GAB2 TOM1L2 ATF7 MYT1 ATP8A2 WWP2 NEIL3 MEF2D TPD52 MAPKAPK2 MDGA1 LRIG1 PCDH9 NOTCH2 DAGLA SHROOM2 CPLX2 RAB3B AGFG2 FBXL18 CPLX1 CUEDC1 SPTBN4 NCOR2 UCP2 CARMIL1 VANGL1 DTD1 ST3GAL5 PBX1 TANC1 CELF4 ANKS1A MYO18B NTRK3 CELF1 MAP7D2 TRIOBP NOS1AP TUBB2B PROK2 GNS FAM174B POLR1A NFIA BCKDHB RAB3C DPYSL3 RANBP17 SMARCD2 RALGDS VPS13D ATP8A1 NAV2 KIAA1614 ELAVL4 CDKN2C BCL2L1 CCDC167 AGBL4 CABIN1 USH2A B3GNT2 COL22A1 ZEB2 IRF2BPL BCL11B DNAI3 DCTN1 CACNA2D2 ABCA1 PITPNM2 INPP1 CPA5 PHF19 ATP2C1 WWC2 RALGAPA2 ATP1A1 ANK3 MOB3B SLC43A3 CORO1C SYT2 TTC39A HIP1 GSE1 SLIT1 RBFOX1 SV2B SMAD1 SHE RBFOX2 ZC3H3 ZNF536 ASTN2 DPT URM1 RREB1 SHISAL2B HDGF RRM2 PHF2 DAND5 ATF6 CREB3L2 MOV10L1 COL25A1 EEIG1 NELL1 NEFL PLD5 TLX3 DTNB CYYR1 IQCE NFIB OSBPL3 MYO1A ARHGAP18 CFAP77 SATB1 TMEM132E PWWP2B SYBU CLPTM1L RGS7BP NAV1 NYAP2 NAPA PLCXD2 SCFD2 SDK2 SPAG9 TBL1XR1 PROX1 PIK3C2B DPYSL5 KIF5C FSTL4 PRORP NFIX NRXN3 CD276 CPE MAP3K14 RAI1 C14orf93 CDKAL1 RGS3 NFASC DIAPH3 KCNQ3 STK32A CABLES1 SEMA6D ELAPOR2 MAP4K4 ATG101 NUDT3 CHD7 DLL4 CDK6 CCDC88C CMIP IRS1 ALK DENND5A DNMT3A RNF130 DERL1 B4GALT5 NFAM1 SERGEF ST6GALNAC3 EFNA5 EPHX1 VRK2 ELK4 TXNRD1 JAZF1 SLC35D4 PPP2R2B ZNF250 KIF19 PEX5L DSCAM SEL1L3 MBNL2 ST3GAL1 AHNAK ID3 BCL2 RUNX1T1 PPP1R1B PTPRG RGL1 AHDC1 CACHD1 POU4F2 PHLDB3 SP8 ILRUN NF2 WASF2 BRPF3 PHF21A CACNA2D1 SGMS1 ISLR FRAS1 SYCE2 TMEM108 TOB2 ADCY1 ELMO2 NOL4 ACE PTPA STARD10 IGFBPL1 SEMA6A ASIC2 EFNA1 NHSL2 FMN1 KRT8 ACTR5 RIPOR2 IGFBP2 QSOX2 SPEG GFI1 LRP8 CHD4 RPH3A GRIK5 CCDC83 KIAA1217 OTULINL LMO1 NUMA1 ZNF532 HSPB1 NAMPT LBR PIEZO2 SCAPER ZFPM2 SAXO6 MEGF11 ASS1 QSOX1 PLA2G6 EXOC3L4 DSCAML1 SALL2 SYNE3 DACT1 LMO2 ANKS1B ABLIM2 ISL2 VEPH1 PLEKHA6 NEUROD4 TTC7A PALLD MCL1 CFAP61 TNFSF8 TPCN1 TES DACH1 PCP4 AMOTL1 SPSB4 LPAR3 VAV2 CHD9 TMEM164 TNIK PRUNE2 KLHDC10 IGSF9B ERMAP EBF1 CARM1 AMIGO2 SCGB2A1 CEP250 LRBA ANAPC5 ANP32B MTURN LIMS1 SPOCK1 RHBDL3 ZBTB38 MAD1L1 SYN2 TMEM74 MGLL RASD2 MAST4 BRME1 ISL1 RAPGEF1 TLE6 PPM1H RFX8 ADRA2B TBCC RARA THRA ASPH B3GALT5 C1orf198 PTPRJ

Column: jci-135-188924-s267.xlsx-MKL-2-CLOSEST_GENE
Genes (702): ZNF770 RBPJ TAFA1 TMEM74 KAT7 RAB12 SGSM3 VPS13D CLSTN2 WNT10A IGFBP5 MAFA DLX3 RBFOX2 TSHZ2 LAMA3 PTK7 KCNG1 VANGL1 ST3GAL5 SRP9 SLC35D4 LHX1 SARDH PTCH1 SEMA6D SEMA6A FUZ NAV1 PROX1 C16orf78 VEZF1 HSPB1 DLX4 TLE6 LHX3 PCDH9 QSOX1 NCK2 ABCC12 PTPRJ CBR4 SPOCK1 C5orf15 CWC27 RPH3A MAPKAPK2 PIEZO2 ALPK3 DISC1 PCOLCE2 SCAF11 ASPH DTD1 SOX2 ST3GAL1 NFKBIA KIF19 METTL3 DPT MED13 HEPACAM2 NANS KCNJ6 ATP8B2 ARHGEF28 ELMO2 NHSL2 PHLDB3 DAD1 SLC6A7 USH2A B4GALT5 DIAPH3 XRCC2 RUNX1T1 RGS8 KMT2E TRAPPC12 SMARCA1 DLL4 APAF1 SLC35H1 MYO18B TRIQK RNF216 RGMB CCDC33 NFASC CABLES1 NFKBIB SAXO6 ARHGAP18 FAM178B ZNF250 FAM180A ASCC2 PDHX KCNK9 RAB11A PAX6 MPDZ HOOK1 GPRC5B ACTR5 EMX2 TMEM209 CCDC83 SGCG CDKAL1 DAGLA WSCD2 PHF19 SCHIP1 LRRC38 CASZ1 VCX KLHDC7A FRAS1 TUBB2B NCS1 TPD52 TAC3 TP53INP1 PHOX2A CCDC167 CACNB3 DAPL1 SLC25A47 TES TSEN15 HOOK2 PTGIR MADCAM1 PPP2R2A ASXL3 CROCC POU4F2 ISLR EFNA3 KLF9 PRRC2B CBFA2T2 GRIN2C TMUB1 MSC SPTLC2 GPR3 FOXN2 NANOS3 PROK2 VWA5B1 NOL4 CSF2 USP31 ATOH1 NHLH1 CELF4 PRUNE2 SYT2 SLAMF8 RAD23B SRGAP1 HDGFL1 CNGA3 LRRTM1 LONRF2 RINL ASS1 NAMPT PPP1R1B MTSS2 MSI2 MAP4K4 TESC ARAP1 CCDC88C BCKDHB MSL2 PHF2 RALGDS PLEKHA6 KIAA1614 NYAP2 SBSPON MAD1L1 MREG GTF2I STK17B SLC9A1 LSMEM1 NRG1 PPP1R26 PLCXD2 KANK4 CEP164 PHLDB1 AGFG2 KCNC1 NFIA CCR7 RFX8 SPTBN4 SCN5A DENND2A GOLT1A SMAD1 RIMS3 CDK6 MYT1 TOB1 TTYH3 CMKLR2 SUN2 ZC3H12A COQ6 SP8 KCNMB2 TTC29 NBPF1 DSCAML1 OLFML2B PLA2G6 SPDEF ANK1 TAGLN2 SH2D4A PYGO2 PALLD WDSUB1 BCAR1 RNF19A RREB1 CACNA2D1 ANKEF1 SCGB2A1 PHOX2B GPR61 CPEB4 SHISAL2B MTCL2 TNFSF8 BEND5 AK4 ASIC2 ARHGEF7 GPR37L1 CDH13 FMOD DSCAM EFNA5 GFI1 ENC1 BAZ2A IRF2BPL ACTL7B CHD7 NRXN1 POU4F3 NAPA NRXN3 SMUG1 COL22A1 GLT1D1 PPP2R2C ARHGEF10L MCFD2 TMEM132E MBNL2 CPA5 DACT1 ATP2B4 DNMT3A BRF2 AMOTL1 C14orf132 EBF1 B3GALT5 ASTN2 DYNLRB2 XRN2 HNRNPA3 KRT20 WDR72 IMPG1 RCOR2 ATP1A1 APBA1 COLGALT2 MOV10L1 GPR84 DUSP22 THBS1 LRP8 KCNN2 CPLX2 MTPN CABP7 IL18BP INSM1 MGST2 ISL1 C14orf93 CACNA2D2 TNFAIP2 TRIB1 HOXA7 CFAP61 GNS SETBP1 ATPAF2 GSDME SPEN ADRA2B NTHL1 TRIOBP EPHX1 ADA2 LRRTM2 TMEM130 CHD9 RPAP3 ZNF532 LBR NAV2 ID3 PBX1 NOS1AP B3GNT2 RCN1 PLD5 IGFBP2 CD83 TMEM115 SLC2A1 SV2B PCP4 SLC25A51 ZFPM2 CUEDC1 TMEM164 TUBA1A TPCN1 LMNA PSD3 ZNF518A ALX1 RPL38 PCSK2 LPCAT1 INSL5 GRIK5 IRS1 CARM1 SEZ6L POC5 LYL1 C1D EMP3 PDE1C CARMIL1 ZEB2 HDAC9 IRF2BP2 SEC16B FADS2 PGBD5 PITPNM2 DCTD CYCS EFNA1 ARL4C MGLL PTPA MTURN HHAT KLF16 CRYAA KCNA10 MYCT1 BCL2L1 NUAK2 SEC23IP CDH22 NOL4L MFNG CIC ST6GALNAC5 LPAR3 NEURL1 ATP8A2 TLX3 BCL11B RASL11B ATP8A1 GPM6A ADAM30 SYN2 RPS19BP1 CLIP4 TMEM108 YIPF5 EIPR1 CDKN2C CNR1 LRIG1 TNR ATP11A TMEM170B CDC25B SCOC LMO7 LRPAP1 MYO1D NEFL MTA2 MTRFR CLPTM1L POU6F1 PACSIN2 ARK2C RND2 CDH26 NTRK3 C1orf198 SINHCAF QSOX2 GPR151 TTC21A ELAVL4 SLC43A3 KLHDC4 ARHGAP12 GPAT2 KCNH2 TCP11 CYYR1 CTDSP2 BUD13 KBTBD12 GTF3C4 PCSK6 ATF7 HES6 PRAG1 NEIL3 LRRC47 ELOB RAPGEF1 FLI1 KCNA6 TOX3 ACAP2 SCG5 LAMB4 NCAM1 DHRS12 RHBDL3 FGF5 CRACR2A ABHD11 ARSI GSE1 SLC25A22 DHX40 TCF4 FGF12 CMIP SLC25A36 SYPL1 NFAM1 AFAP1 APCDD1 PRDM11 TFAP2B POU3F3 FUT8 KCNQ3 RHOF RBFOX1 RMI1 ACTA1 TBL1XR1 RHOU CNTN2 IGSF9B CSGALNACT1 ATG101 SMARCD2 SGMS1 IFI6 SLCO3A1 MECOM PTMA FMN1 RAPSN MAML3 SYNE3 SPATA19 UCP2 STC1 ANKRD50 INPP1 MEF2D CACHD1 ZNF536 TOB2 RARA TRIM43 TNRC18 LARGE2 BARHL1 SRSF5 SUSD2 MRPS23 HDGF PSMA6 FOXP4 SCARB2 PIK3C2B SYBU TNIK SLC28A3 AHDC1 ANO5 CALM2 STK32A ELFN2 HIP1 TRIT1 ANAPC5 RAB3C TCERG1 FAM174B PPP4C EDN2 DAAM1 CEP250 ERMAP TBC1D24 C1QTNF3 RAB3B EEF2KMT DCTN1 THRA PFN3 MAGI3 NCOR2 EEIG1 FOXD2 SEL1L3 NECTIN1 ELAPOR2 NEUROD2 SPSB4 RIPOR2 TBCC DERL1 RFX3 IRX2 WASF2 BMF RGS3 TERF1 ID4 NFIX POU4F1 C14orf180 LMO1 INTU DPYSL3 CHD4 NSG2 TMEM121 KRT80 DMAP1 SALL3 B4GALNT3 STMN1 AMIGO2 ALK TMEM135 WWC2 RTN4RL2 RASD2 SATB1 MAT2B DNAI3 PHC2 KLHDC8A HAAO AGPAT2 ELK4 ATP11B SDK2 PPM1H ISL2 NDUFAF8 PODXL EYA2 FOXN3 CACNA1A SHE MDGA1 SLIT1 DACH1 HSBP1 DCLK2 SPEG SREBF1 ERCC4 CES5A ZBTB38 RAB40C PRKG2 CDC42EP4 IFNK KLF7 BCL2 SQOR CHST8 BEST3 SYCE2 VAX2 KRT8 CD276 NUDT3 TTC39A PEX5L ZKSCAN2 TMEM53 IGFBPL1 KLF13 LIMS1 TMEM39B TEAD1 PTPRG NELL1 LMO2 TRIM62 ANK3 CHAC2 SIL1 NUF2 PTX3 NEUROD4 SPATA6 CORO1C KIF5C TPPP3 HAS3 MEGF11 KHDRBS3 GALNT18 BMPER PARP1 VRK2 ATP2C1 GSDMC SOX4 EEF2 MAST4 SESN3 NTF3 KLHL29 ZC3H7A AHNAK SLC36A4 DAND5 OTULINL OLFM1 SAMD14 BNIP5 ACE PNPLA1 INSYN1 ANP32B GLUL DAPK2 DPYSL5 KCNIP3 CPA1 TPK1 SEPTIN9 COL25A1 FURIN CREB3L2 TRIM42 TXNRD1 NFIB GAB2 MCL1 TMEM33 RORB RASGRP1 ZNF706 CHD3 C15orf61 RASGEF1B VOPP1 BCL2L14 KIF2A

Column: jci-135-188924-s267.xlsx-MS-1-OVERLAP_GENES
Genes (124): BMF FBXL17 CHST8 BCL11A NEUROD4 RBFOX1 RREB1 ASS1 RALGAPA2 ANXA1 E2F2 PITPNM2 ITPRID1 MAP2 CREB3L2 ZNF536 SPSB4 MNX1 FOXP4 SEMA6A ZBTB38 VPS13D ID3 CBR4 SRP9 CACNA2D1 SAXO6 COL9A2 PTCH1 OTULINL HEY2 CXXC5 ACOT7 SRGAP1 NYAP2 BCL2L1 BCOR THRA DAGLA KCNH2 PLCH2 NELL1 SCN1A ZEB2 PROX1 TRIT1 NFIB PHC2 MAML3 PTBP1 IQCH MTRFR AHDC1 BAHCC1 TNRC18 SYNE1 PRKG2 MSI2 MRPS27 CASZ1 HEPACAM2 POU3F2 PITX2 PRUNE2 CDKAL1 ENTPD5 CDKN2C VAV2 ATOH1 TMEM250 SCARB2 LGR6 ITPKB KLF9 RIPOR2 EEIG1 CPE NFAM1 CEP104 CCDC88C MYT1 LGALS3 KSR1 EBF1 TRIM62 GSE1 PTK7 NECTIN1 TLX3 MYCL NRXN1 NAV2 BEST3 KLF13 MAP7D2 XXYLT1 CUEDC1 MICAL2 ISL1 ARHGAP18 HM13 MYO1B RBFOX2 CCDC33 B3GALT5 KCNQ3 BCL11B IRF2BPL KRT8 TP73 CFAP61 PWWP2B PTPRF MBNL2 POU3F3 STEAP3 DEGS1 ZC3H7A HOXB3 USH2A UNCX KLHL29 SLC17A6 ID2

Column: jci-135-188924-s267.xlsx-MS-1-CLOSEST_GENE
Genes (171): RREB1 RBFOX2 BTG2 PTPRF HEPACAM2 ZNF536 CASZ1 SCARB2 MPDZ TRIQK HOXB2 LRRC47 SCHIP1 ZEB2 NHLH1 TBC1D24 ISL1 EDN2 ATP11B ZBTB38 POU3F3 UNCX SCOC PLCH2 POU3F2 TMEM250 BCL11B CXXC5 SRP9 SPDEF TSEN15 SLC17A6 EBF1 TNRC18 DEGS1 SYNE1 KCNQ3 KRT8 C15orf61 VPS13D E2F2 INSM1 NHERF2 FOXP4 C14orf180 GPR153 COL8A1 VRK2 RHOF NEUROD4 TP73 KLHL29 DMAP1 EYA2 RIPOR2 ABHD11 ID1 SPSB4 MAP2 CROCC ANXA1 HEY2 COL9A2 NAV2 PTCH1 NYAP2 CCDC33 SAXO6 SRGAP1 NEFL NELL1 PROX1 PITX2 PWWP2B OTULINL ID3 NECTIN1 MRPS23 MRPS27 MTRFR PLD5 CCDC88C BEST3 PITPNM2 MBNL2 CBR4 NFAM1 ATOH1 MGST2 THRA CUEDC1 CACNA2D1 DAAM1 COQ6 MYCL B3GALT5 PHC2 LGR6 DAGLA ATP23 ACTL7B WASF2 AHDC1 IRF2BPL USH2A STEAP3 TMEM53 CDKAL1 ZC3H7A TRIT1 KLF7 MYT1 PTK7 POU4F3 EIPR1 NOL4L TCERG1 NFIB MYO1B CHST8 KLF13 BMF PTBP1 ASS1 CDKN2C RASGEF1B KCNH2 BCOR LMNA TRIM62 SEMA6A GSE1 KLF9 BCL2L1 MICAL2 EEIG1 CNR1 PRKG2 BEND6 NRXN1 CREB3L2 EFNA5 RBFOX1 SUN2 PRUNE2 KSR1 BCL11A ITPKB XXYLT1 ID2 SAMD11 GRIN2C SCN1A LHX3 SARDH NOX5 ATP1A1 PTMA MNX1 LGALS3 HOOK2 CDKN2A TLX3 HOXA7 PPP1R17 CABP7 BAHCC1 EMP3 SACK1G ARHGAP18 LRTM2

Column: jci-135-188924-s267.xlsx-MS-1-callout
Genes (6): INSM1 ISL1 ID3 ID1 CASZ1 SOX2

Column: jci-135-188924-s267.xlsx-WaGa-OVERLAP_GENES
Genes (278): SKIDA1 GNAO1 ATP2B2 VPS53 SATB1 C14orf93 ELMO2 ABR FAM184B NRG3 BLM TMEM120B GAB2 CPLX2 DSCAML1 PCSK2 ANKH KSR1 ISL1 FADS2 CDC25B MTCH1 SIL1 MYO5B SPTBN2 GMPPA NRXN1 PTPRT CMIP TBCC TRAF7 HS6ST1 TTLL1 TRAPPC12 DENND2B ARC ZNF823 SOX4 TEAD1 SPTBN4 VPS13D RPGRIP1L LSP1 MAP7D2 DEAF1 TSHZ2 NUDT3 SHE SWAP70 RIPOR2 EEIG1 C14orf132 STK17B PER2 ALX3 SPSB4 NFIC ARHGAP23 ADAMTS7 CUEDC1 DCTN1 RALGAPA2 RAP1GAP VEZF1 PCOLCE2 KAT6B SLAMF8 CNGA3 ELFN2 SYNE3 OPTC ZMIZ1 KIF26B LAMA4 PTK7 KLF9 IQCH FAM110A LRP8 PRKG2 FOXP4 ARHGEF10L RAB15 SLIT1 NFIB ADRA2C SPAG9 EFS CFAP61 COL9A2 MYO18B GALNT18 KRT8 SRGAP1 ZNF710 CAMTA1 ITGAE PBX1 CELF2 CABLES1 LRRC47 TRIM62 SARS2 KRT80 NFIA KIF19 IRF2BPL RALGDS CEP104 CELF1 CCNE2 CDKN2C NF2 STEAP3 CORO1C PLEKHA6 KCNJ4 COQ8A TFAP2A CLPTM1L SDC3 PRUNE2 ZC3H7A ASPH BCL11B CSMD2 ZNF747 CABIN1 E2F2 DACH1 ANO5 BCL2 HDGF OTULINL TENM4 FBLN7 B3GALT5 MLLT1 SMYD4 EBF1 SYT5 MYT1 HECW2 MICAL2 DACT1 PRR15L HEPACAM2 TTC39A UCP2 KRT20 CREB3L2 MEF2D CDKN1B MREG CACNA2D2 MBNL2 TSPAN14 PPP2R2C KCNMA1 SYTL3 SH3BP4 HM13 PTPRG CHD3 DPYSL3 SERINC2 RPH3A ABCA1 ILRUN MTCL2 ATP8B2 BMF WDR25 TFAP2B SUSD6 NAPA WWP2 BCL2L1 TPD52 POU6F1 TRIOBP DUSP22 PLEKHH3 ASIC2 MEX3B GFI1 RBFOX1 SLC29A1 ACOT7 SCARB2 SPMAP2 CDH22 ARHGAP18 NTSR1 TP53INP1 MFNG TRA2B M1AP KCNMB2 HNRNPF POLR1A CCDC33 PTCH1 LPCAT1 LMO1 NEURL1 INSC RREB1 SAXO6 CBR4 GFOD1 SETBP1 QSOX2 TPCN1 ARHGEF7 URM1 ACTR5 TUFT1 CDKAL1 SEL1L3 ZNF423 TIPE1 INO80D ELFN1 UQCC1 CDKN1A SLX9 TRIT1 TP73 APBA1 AHDC1 PTPA TPM1 NFASC ANK1 CPEB4 CELF4 ASS1 CHD7 TUBA1A MSI2 DSCAM MCF2L HSPA8 AGBL4 RHBDL3 GSE1 ZFPM1 CD44 CMKLR2 TLE6 VAV1 NHSL1 NAV2 VANGL2 COL22A1 CBFA2T2 CASZ1 KHDRBS1 SATB2 NFIX CARM1 C1orf198 GNS ASTN2 SYN2 CHST8 BCL11A ZMIZ2 LDLRAP1 MAP3K14 IQSEC1 USH2A GRIK5 ARID1B KCNQ3 FRMD4A ZNF518A

Column: jci-135-188924-s267.xlsx-WaGa-CLOSEST_GENE
Genes (462): TBCC TNFAIP2 TUBA1A PLEKHH3 E2F2 SEZ6L ARHGEF7 SPTBN2 CABLES1 SYN2 SOX4 ST3GAL4 ENY2 TTC39A CWC27 ASIC4 CRYAA ARHGAP18 RASD2 DYNLRB2 TRPM2 HOXA7 PRPF18 C1orf198 URI1 DNAAF3 TOB1 TRAF7 TBC1D7 ARHGEF10L PTK7 CHRNB4 KRT80 DAND5 CDKN1B MCTS2 RAB15 SRGAP1 TMEM130 GAB2 TP53INP1 NOX3 KLF16 NHSL1 ATOH1 COL8A1 DAD1 LHX3 SAXO6 VKORC1 ELAC2 TRA2B C14orf132 TUBB2B ZFPM1 NFIC RTN4RL2 SATB2 BCL2L1 EFNA3 ADRA2B LDLRAP1 CHD6 CELF2 TLX3 TSPAN17 CFAP157 CLK3 STK17B EIF2B2 OTULIN SYNE1 MEX3B SACK1G ISL1 KCNMB2 SYTL3 TMEM39B ATP2B2 CHGA APIP FUZ PTGIR GRIN2C GALNT18 ZMIZ2 KAT6B PRR15L CDKN2C BEND5 MREG ARHGAP23 HS6ST1 MTCH1 SUN2 HSPA8 CDH24 RPH3A ARHGAP12 SYNE3 OPTC WDR5 COQ6 ARHGAP1 ADRA2C DPYSL3 PBX1 BNC2 CHD3 HASPIN TUBE1 ADA2 TEAD1 WDR25 HES6 CLPTM1L KIAA1614 AMOTL2 TRIQK TAC3 HOOK2 MTA2 SLIT1 KRT8 KLF13 UNCX ACTL7B COQ8A ELMO2 SHE ATP23 RALGDS ST3GAL1 FEV ZBTB47 IQSEC1 MRGBP SEMA6A PHLDB3 SLC39A4 NANS BCL2 GPR84 TMEM222 ABR PARP1 PTPA ACTR5 COL22A1 ATG101 NUMBL NHLH1 TBC1D24 MTCL2 JAG2 SPTBN4 QSOX2 MARK2 SLC25A22 TMEM170B KHDRBS3 ENO3 MAP3K12 HMGB4 CPLX2 CDC25B CNPY1 IDH2 BMF ZAP70 MFNG POU6F1 ZNF823 ANK1 XRN2 PYCR3 NRXN3 LYL1 EEIG1 HIRA RIPOR2 MAFB GSE1 WASF2 TSPAN14 RBFOX1 ELFN1 GLUL TOB2 PRUNE2 MED13 CBFA2T2 RASGEF1B MEF2D C20orf144 IRF2BPL RHBDL3 UCP2 RHOF ASIC2 TPM1 SLAMF8 LTBP2 PPP2R2C MRPS12 C14orf180 SCHIP1 ASS1 RAP1GAP ATP11B VRK2 IRF2BP2 ATG16L2 SRSF5 MAT2B ASPH KCNMA1 RSPH6A B3GALT5 CCNE2 STEAP3 CD44 KRT20 HNRNPF PITPNM2 PROK2 RREB1 UQCRFS1 GRIK5 TNRC18 ATXN7L3 MYT1L VPS13D KCNG1 FADS2 ACTA1 PPIF CUEDC1 CBFA2T3 TOP1 GFI1 HNRNPH1 SLC6A6 FYN LRFN2 TPPP3 ARID1B CDKAL1 BCAR1 BFSP1 DACH1 RINL CORO2A SCOC DCLK3 KCNJ4 SKIDA1 RPGRIP1L ZNF706 NAPA FHL5 MTRFR KIF26B TENM4 SMARCAD1 HMGN3 FAM184B GNS FRY PCOLCE2 RFX3 TSEN15 MPDZ C16orf78 TRIM8 CBR4 COL9A2 VANGL2 LRRC14 CMKLR2 KCNQ3 TRIT1 SPSB4 VEZF1 SERINC2 SREBF1 VGF KLF9 POU4F3 YJU2B CASZ1 SLC7A4 NRG3 NFIA EIPR1 TMEM53 TRIOBP PSMG2 BCL11A PGBD3 DISC1 TRIM62 TP73 PQBP1 ARL4C PSMB1 DGCR2 MLLT1 KLHDC7A NAV2 URM1 PHF19 SACK1C CPLX3 NUDT3 DACT1 DUSP8 KSR1 IRX2 ECH1 ARAP1 TPCN1 FAM110A PLEKHJ1 DUSP22 COA6 SRP9 TLE6 CEP164 SERPINF1 NRXN1 MICAL2 B4GALNT3 INO80D PTPRG CDH22 SCARB2 NKPD1 EBF1 MDFI CREB3L2 KLF7 CAMTA1 EMP3 ZFHX2 SPEN LPCAT1 HEPACAM2 NDUFS1 PPP1R26 ASTN2 RAPSN BTBD17 SH3BP4 GPR12 CROCC SETBP1 POU3F2 SEL1L3 EFS BCR LSP1 CNGA3 EDN2 TPD52 NANOS3 ANO5 CELF4 SATB1 VAV1 LMNA BTG2 PACSIN2 IL18BP MUC6 SIL1 TIPE1 GPAT2 PHC2 VRK1 ZNF518A BLCAP CABP7 TMEM80 VPS53 DENND2B TRIB1 SSTR2 FRMD1 GRHPR SDC3 ATPAF2 DOK1 TSHZ2 LRRC47 ATP1A1 TMEM74 MBNL2 SLC29A1 PKHD1 OTULINL INSM1 SEMA3F PRKG2 ALX3 DCTN1 CIMAP1D GPR153 PLEKHA6 PTMA NEURL1 PCP4 EEF2KMT MYT1 CORO1C PTCH1 E2F1 ELOB TFAP2B ZNF747 BEST3 CDKN1A LRP8 ELFN2 ENTREP1 DRD4 CBLN4 MRPS23 CCDC33 SPMAP2 TXNDC5 HNRNPA2B1 LMO1 ATP8B2 C15orf61 USH2A SUSD2 CCDC12 FBLN7 ARC NFIB CHST8 KLK15 IMPG1 NFASC MAMSTR ZC3H7A PEDS1 CMIP CPEB4 HDGF CARM1 BCL11B DLG5 CACNA2D2 INSC LGALS7 TRAPPC12 MCF2L C14orf93 SPDEF FURIN

Column: jci-135-188924-s267.xlsx-WaGa-callout
Genes (7): SOX2 CASZ1 ID3 POU4F3 ID1 ISL1 INSM1

Column: jci-135-188924-s267.xlsx-MCC13-OVERLAP_GENES
Genes (453): DSC3 SLC35D4 RAB11FIP1 GNG7 UGCG ARHGAP17 SH3RF1 LSM3 ANXA3 BFSP1 PRR16 NCOR2 TANC1 PTCH1 UQCC1 SMURF2 VGLL3 SHC3 CUBN UTRN SLC6A6 PARD3 FHL3 NXN LIMS1 ADAM19 GLI3 CTTNBP2NL IVNS1ABP ARHGAP23 NEDD9 ARHGEF28 OSTN TXNRD1 FLNA ZNF217 ETS1 TGFBI MSI2 LFNG TAGLN2 SAMD4A RNF216 PXN ATP8B1 CREB3L1 LIMD1 THSD4 ETAA1 PFKP RBKS GALNT2 NUAK2 GRIA1 LIMCH1 NCOA7 SPTBN1 MLPH CDC42EP4 SUGCT DLC1 GJA1 CUEDC1 DLX2 DUSP4 PRKCA SH3BP4 PHLDA1 DUSP6 KCNIP1 SPATS2L ATXN10 ATXN1 MUSK PDLIM5 FMN2 LRATD2 SRGAP1 SH2B3 TGIF1 ZEB2 ACTN4 RAD51B TNIP1 USP10 ATOH8 TRIO MB21D2 PTGIS SERTAD4 ITGA3 HEXIM2 C5orf24 CAMK1D ACO1 KIRREL1 NFIX RUNX1 STARD13 SNX19 CSNK1E KRT81 CD44 ACTN1 AHDC1 CFLAR COL15A1 DUSP7 CCDC9B TPM4 NOL4L RUNX2 ABL1 RAI14 C12orf75 PTPA JUNB ITGB1 GNAI2 MYOF ANKRD11 TMEM156 DAAM2 BMF ARHGAP18 LMNA PXDC1 ANKRD1 SZRD1 HIPK2 TOX TFAP2A HLCS EEF1A1 RND3 COA1 CCDC50 MALL CFAP57 COL5A2 AK5 BMPER RIN2 VCAN UPP1 CTIF FAM107B IGF1R SEMA3F ID2 ST3GAL2 ACTG1 PPM1H SAMD12 CCDC80 MAML3 PXDN RASA3 VIM ERF MICAL2 MYLK ME3 NUAK1 BCAR1 FAT1 FBXL13 MRTFA TM4SF1 PLS3 MACF1 ARHGEF2 HNF1B PTGES3 BCOR CRADD MKNK2 CD274 TAC4 SERTAD2 SLC25A37 FOXN3 PHF12 PADI1 EDIL3 APBB2 PIGL EHD1 VGLL4 FN1 FOSL1 EYA3 PACSIN2 EPHA2 RBMS2 TEAD1 PITX2 PLXNA2 KCTD1 HDAC7 LTBP2 HM13 PRR5L C5orf46 HTR1D PKD1L1 PGPEP1 LASP1 FOSL2 LOXL2 IFFO2 ZC3H7A IGF2BP3 SERPINH1 RARB IRS1 ABCC1 ENTPD6 ZBED11 PHF20 ASAP2 PDGFRB DOP1B MBP SCAF11 TNFRSF10B B3GALT5 TTC7A CDH13 PLXND1 NAV1 WEE1 KRT80 ARSJ PKM RTKN2 JCAD MEGF6 KLF9 ATG7 MET DDAH1 XXYLT1 CCN2 BAHCC1 FLNB CCDC97 LDLR PHC2 CMIP KRT19 ARHGAP35 IRF2BPL PCID2 ARNT2 DCAF5 SLC14A1 TENM2 TRIOBP DOCK5 ITPR2 NEK6 SHB TGFBR2 MGAT1 TMEM212 AHNAK EXT1 ASB1 NPLOC4 TRIM62 CITED2 HHAT ENO1 DNAJB6 EVA1C LPP ZFHX3 ARID5B GTF2IRD1 ETV6 IRS2 ID3 FNDC3B FSTL1 ALPK2 HSPG2 TGM2 ERGIC1 ACTR3 TNRC18 JAZF1 GLI2 AMOTL2 ERC1 PDLIM7 TSPAN14 BTD HIVEP3 SRP68 STK32B STK40 SYNJ2 THBS1 RAD18 SDC2 FHOD3 C4orf51 C1orf198 NIBAN2 SEC22B THBD BCL2L1 AOPEP IER2 RNF182 TBC1D2B CORO1C TK2 HNRNPF ITPRIP ADAM9 SAP30BP LEMD2 SLC8A1 SSH1 PHF19 ABCC12 BCAR3 ERRFI1 PTPN14 CPA5 PHLDB1 MYO16 NRXN3 KIRREL3 FHIP2A SMAD3 EVA1A PTPRM FHL2 RUSC2 PHLDB2 GARRE1 LAMA2 SMAD7 AMIGO2 SBNO2 LYPD6B MYH9 FRMD6 NF2 EHD4 RGS9 ZMIZ1 BCL3 CHCHD6 SUFU CARD10 NTM SLC15A4 SPRY2 ATP6V0A1 TOB2 TM4SF4 PALLD LIMK1 ZBTB7B PLK2 SEL1L3 NRP1 SIPA1L3 CXXC5 NFIB ADAMTS6 SEC14L1 VAC14 FRMD4A ATRNL1 CRIM1 NPAS3 UBASH3B SMAD6 CFDP1 CAMK2D FAM171A1 ABR TNFAIP8 AFAP1 KCNMA1 GSN PVR SLC38A1 SGK1 S100A10 PPARD FOXP1 DKK1 TENM4 TINAGL1 VMP1 FOXK1 POU2F2 SLC2A1 TNS1 HMGA2 MAML2 RAPGEF4 MTHFD1L METTL4 ZDHHC7 CLMN WDR1 BICC1 DUSP1 RARA PDCD1LG2 CYFIP2 VXN ACTB CAVIN1 PAWR SLX9 CDKN2C NT5E LIF DDX47 SPRY4 SGIP1 IER5L EFEMP1 TSPAN5 PLOD2 RTN4 LAMB1 CAPN2 KCTD10 TXN2 LMO7 PTTG1IP P3H2 MYO1E GNG12 MBNL2 ZNF48 DLGAP1 IGF2BP2 KLF6 RBPMS MTCL1 SEPTIN9 GLIS3 PUM3

Column: jci-135-188924-s267.xlsx-MCC13-CLOSEST_GENE
Genes (629): MSI2 C9orf50 IFFO2 HIVEP3 SCAND1 C5orf24 PARD3 EHD4 CUEDC1 LRRC8A SYNJ2 PAWR KLF6 ACTB FNDC9 PNMA2 MB21D2 HES1 CASP10 ETS1 NEDD9 FSTL1 EDIL3 MRPL33 SPTBN1 TRIM8 GFRA1 STK32B PFKP MUSK SRGAP1 DNAH5 PLEC SLC45A1 IRAK1BP1 JUNB PTPN14 ATG7 ARHGAP35 THSD4 UPP1 DST COL18A1 SUGCT ASB1 ALOX5AP SHB STK40 FOSL2 NMT2 CITED4 SGIP1 DOCK5 DNAJB6 BAHCC1 MEAK7 SH3RF1 LIMCH1 SEC22B TOB2 KLF9 NIBAN2 APOLD1 CDC42EP3 RHOF LETM2 PDGFRB IGF2BP3 EIF2B2 PYGB HHAT GJA1 HNRNPF RPL22L1 TBC1D2B PSG2 SH2B3 FAAP100 NSMAF CDKN2A SHISAL1 CDKN2C SLC4A7 CALML3 WASF2 CLMN PRPF18 CDC42BPG EBNA1BP2 JUN SPRY2 SLC15A4 PTPA CRIM1 ERF INHBA SFRP1 SHC3 MYOF FLNA PTCD2 SERPINH1 ARID5B GSN THUMPD2 SLC14A1 JCAD PACSIN2 PROZ FOXL1 DOP1B HYI RBMS2 ID3 GSE1 SCAF11 MIDN PVR TNFRSF10B TUSC1 PITRM1 GADD45B MED13L RAI14 DCBLD2 UBASH3B CROCC MACF1 MOCS1 METTL4 WWTR1 MCTS2 SIPA1L3 ATOH8 NEMF NARS2 RANGAP1 LYPLAL1 CARD10 FMN2 NUAK1 MTCL1 NCOR2 RFLNA GALNT2 METTL15 ARSJ CCDC171 HLCS PTPRU TOX MYO1E CREB3L1 CAVIN1 COL4A2 PHF12 ARHGEF28 APBB2 TGFB2 SNX19 GADD45A ETV6 JRK PIM1 ZNF48 ACTBL2 PPM1H ITPR2 HIF1A TM4SF4 UTRN CCDC81 ARNT2 ADAM9 EVPL MEF2D LFNG HDAC7 DAPK1 KRT81 GLI2 PLXND1 RBBP8 ABCC1 ENAH LRP12 CAPN2 DKK1 TGFBI ACO1 ZFHX4 CDKN2B MBNL2 GARRE1 SLX9 TRIM62 TNFAIP8 VXN PDCD1LG2 KCNMA1 LRRC74A TAC4 ITGB1 HAAO ADRB2 LEPROT CLXN EFEMP1 EDN2 PTGIS SCHIP1 MRTFA CCDC80 IRS2 SLC16A3 MTHFD1L EVA1C BCOR FASLG JAG1 PITX2 MAP3K20 ANXA3 LIMK1 AHNAK THBS1 LRRC17 DDX19A BCL2L1 PHLDB1 TMEM156 SLC38A2 DSC3 SLC8A1 BTD ETAA1 EYA3 ANKRD55 KLF16 PIEZO2 PGRMC2 FEZ2 RNF216 IVNS1ABP PHLDA1 ARHGAP17 TNS1 MAML3 KCNN2 SMAD6 CLDN2 LAMB1 KCNIP1 SEL1L3 MALL SLC25A37 TPM1 CAV1 FHIP2A CCDC9B BCL3 PFDN1 NUAK2 BZW1 RARB CBX7 FHOD3 SACK1C SDCCAG8 PALLD ME3 AUTS2 ITGB6 NAGLU FRMD6 DUSP7 PLOD2 SERTAD2 LOXL2 VGLL3 RAD18 WDR75 ERRFI1 TGM2 IRF2BP2 SAP30BP ID2 TNS3 ADAM19 ZBED2 MCL1 KRT19 PDLIM5 ERCC6 ARL4C FOXP1 PTMA RGS9 FAT1 POU5F1B TBL1XR1 SMURF2 BRF2 ZFP36L2 SCGB1A1 ATXN1 TXN2 TPM4 PAX2 IER2 GNPNAT1 LASP1 MGAT1 LRATD2 DYNLRB2 PKM ABL1 RGS7 LIMS1 DDAH1 TRIOBP FOXG1 SULF1 FAM20C NXN PTPRM ADAMTS6 EGLN3 HS1BP3 RUNX2 MCFD2 LYST HMCN1 BICC1 CRADD THBD SNX33 TRIO TGFBR1 ACBD4 DLC1 ZC3H7A SH3BP4 FHL2 AZIN1 ABR PADI2 SERPINE1 CUBN LYPD6B SEC14L1 WWC1 PADI1 MAP7D1 PHF19 ITGA3 USP10 KCTD1 PHACTR1 PXDN ACTN1 PALMD ZBED11 PTTG1IP DLX2 KCTD10 ZZZ3 ATXN10 SPEN NF2 CITED2 SEMA3F HINT3 PSG5 PTGES3 ABHD10 HSPG2 CXXC5 ZMIZ1 ARHGAP29 RTKN2 WEE1 POU2F2 DDX47 GNA14 ATP5PO DROSHA SMAD7 TM4SF1 RUSC2 TXNRD1 TEAD3 RAD51B BMF TRNP1 SH2D4B PLS3 ARHGAP23 SSH1 HTR1D EPHA2 RGMB MARCKS KRT20 NT5E PADI3 AMIGO2 TLE4 BCAR1 CDH13 C4orf51 HNF1B MET ARHGEF2 RASA3 BBS12 KCNK9 NRP1 SAMD4A VCAN BCL10 CD44 H4C11 ZDHHC7 C12orf75 AP5Z1 FN1 ERGIC1 NOL4L TNIP1 GPRIN2 CTAGE1 CTTNBP2NL BFSP1 APCS IGF1R ZNF778 IRF2BPL MYH9 SPATS2L NXT1 ACTN4 ZBTB7B CPA1 SLC35D4 CSNK1E RNF182 FGF5 FLNB MYLK LTBP2 FAM114A2 CD274 STK17A KIRREL1 ATP8B1 SUSD1 ENO1 TAGLN2 CPQ CMIP RTN4 ANKRD1 EEF1A1 PXN TGIF1 SBNO2 PSAT1 IRS1 LPP PLXNA1 PLXNA2 WDSUB1 DUSP4 VIM LDLR PRR16 HMGA2 ZNF217 SZRD1 TCIM NCOA7 NAV1 DUSP6 RPS14 C1orf198 TGFBR2 PXDC1 SOCS3 VGLL4 TMEM170B WDR1 BCAR3 LSM3 TNRC18 GRIA1 ZFHX3 PTCH1 NEGR1 UQCRHL GNAI2 GTF2E2 TNFSF18 CAPZA2 XXYLT1 MICAL2 ABCC12 RUNX1 DCAF5 TINAGL1 JADE1 HHIP MDGA1 DUSP5 NAA20 ST3GAL2 SLC38A1 LMO7 EXT1 MTSS2 S100A10 PRR5L PUM3 TMSB4X MSMP SEPTIN9 PLCH2 ANXA2 DENND2A CDC42EP4 SERTAD1 GSDMC CAMK2D COL8A1 C11orf91 FSHB SGK1 IGLL1 CCN2 UGCG PHC2 LYL1 NFIB HEXIM2 ZEB2 GRHL2 ASAP2 MYO16 NCKAP5 DLD C5orf46 RARA AMOTL2 CDC50B IER5L UTS2B ARHGAP18 FANCE LIF TBX18 FOSL1 GTF2IRD1 TK2 MLPH CCN1 RGS3 MRPS22 BMPER ACTR3 DUSP1 ACTG1 SPC24 NR3C1 MKNK2 TMEM212 CXCL8 EVA1A MBP ZFP36L1 LEMD2 TEAD1 HIPK2 CCDC97 GLI3 TSPAN5 P3H2 OSTN LMNA SPRY4 PDLIM7 KRT80 FHL1 MSRB3 MALSU1 CORO1C NEK6 STPG4 GLIS3 KLF2 PLK2 FZD2 ITPRIP BMP4 PGPEP1L GALNT15 SAMD12 NRXN3 SMAD3 GDF15 PHLDB2 B3GALT5 H2BC11 FNDC3B SLC6A6 EVA1B KCNA4 ALPK2 TNS4 PEX26 BDNF NTM KCNQ5 SF3A3 NHERF2 RND3 STARD13 TRAM2 KRT7 MITF
